Paper: PMC10773124
Gene lists read by software from the paper's tables and supplementary files (Rummagene). Names were converted to human gene symbols, whatever the organism studied; row order is not kept.

Column: 40364_2023_Article_549.nxml--TAM_subtypes
Genes (7): C1QC, FCN1, FOLR2, TEK, TREM2, ISG15, MARCO
